Gene lists read by software from the paper's tables and supplementary files (Rummagene). Names were converted to human gene symbols, whatever the organism studied; row order is not kept.

Genes (25): C1QA C1QB C1QC C1R C1S C2 C3 C4B C4BPA C5 C7 C8A C8B C8G C9 CD46 CD55 CD59 CD81 CFB CFH CFHR1 CFI CLU CPB2
Column: mmc2.xlsx-Table_S10-Table_S10_PRM_result
Caption: Supplemental Tables S1–S15

Paper: PMC8121970
